Paper: PMC12199020
Gene lists read by software from the paper's tables and supplementary files (Rummagene). Names were converted to human gene symbols, whatever the organism studied; row order is not kept.

Column: ao5c01428.nxml-2-protein_family
Genes (5): ALDH7A1, IL4I1, NGF, PPP1CB, TFF2
